Paper: PMC7864461
Source: Rummagene, which extracts columns of genes from supplementary tables. Genes are given as human symbols even where the study used another organism, and not in the table's order.

Column: pone.0246322.s001.docx-0-Driver_gene_selected_for_study
Caption: these two studies were selected as driver genes for this study (S1 Table in **S1 File**)  (DOCX)  Click here for additional data file
Genes (80): ZNF292 ATM DIS3 RASA2 MAF H2BC12 IGLL5 H1-5 RFTN1 H1-3 RPL5 ATRX FGFR3 H1-4 TRAF3 TENT5C BTG1 NCOR1 CREBBP POT1 KMT2B NRAS NFKB2 LTB MAX EGR1 MAFB FUBP1 KRAS RPL10 XBP1 PTPN11 PIM1 CCND1 ARID1A CDKN1B TP53 RB1 PRKD2 KMT2C IRF1 RPS3A ACTG1 IDH1 SAMHD1 DNMT3A CDKN2C RPRD1B TCL1A KDM6A CYLD ABCF1 IDH2 BRAF SF3B1 IRF4 KLHL6 TRAF2 SP140 DUSP2 SETD2 UBR5 BHLHE41 EP300 TGDS MAML2 ARID2 PRDM1 NF1 TET2 ZFP36L1 PIK3CA LCE1D KDM5C PABPC1 MAN2C1 NFKBIA HUWE1 DTX1 BCL7A

Column: pone.0246322.s001.docx-0-Driver_genes_detected_in_this_study_among_selected_genes
Caption: these two studies were selected as driver genes for this study (S1 Table in **S1 File**)  (DOCX)  Click here for additional data file
Genes (57): BHLHE41 C8orf34 ATRX ABCF1 TP53 PRKD2 CREBBP KLHL6 PTPN11 NFKB2 ZNF292 PIM1 ARID1A DNMT3A MAML2 TENT5C NRAS IDH1 POT1 MAN2C1 IGLL5 LTB NFKBIA ATM SETD2 TET2 IDH2 RFTN1 SAMHD1 MAFB DUSP2 HUWE1 IRF1 H1-3 KRAS FGFR3 KDM6A RPL10 H1-5 RB1 EGR1 NCOR1 H1-4 EP300 DIS3 PRDM1 KMT2C UBR5 TRAF3 SF3B1 TRAF2 DTX1 NF1 IRF4 CYLD PABPC1 BRAF
